Source: Rummagene, which extracts columns of genes from supplementary tables. Genes are given as human symbols even where the study used another organism, and not in the table's order.

Genes (12): PLSCR1 TCF4 SIN3A ZNF335 KLHL40 HERC2 ZP1 TPRX1 CDK9 MMP8 PCDHA9 DNALI1
Column: nihms549969.nxml--Gene
Caption: 12 variants to be likely candidates and performed further validation for these 12 variants (**Table 1**)  Somatic mutations identified by exome sequencing and ddPCRddPCRRemissionMMP8SIN3ATCF4PCDHA9DNALI1ZP1TPRX1HERC2ZNF335PLSCR1KBTBD5CDK9

Paper: PMC3981934
